Gene lists read by software from the paper's tables and supplementary files (Rummagene). Names were converted to human gene symbols, whatever the organism studied; row order is not kept.

Genes (84): ADAMTSL2, NR0B1, KCNIP3, CHRNA10, SEC61A2, MTNAP1, LACTB2, DHH, ATP6V1C2, KCNA3, POC5, KRTCAP3, METTL13, ELF3, SLC38A5, POLR1D, SHANK3, ASB1, CHEK2, DRC3, RPL7, ASB18, VPS36, C3orf18, SUPT3H, PRRX2, IRAG1, CARMIL3, CTC1, TRMT44, ABHD3, BOD1, HSPA12A, LPAR2, HMGXB4, SEPTIN1, SLC36A3, ZNF526, ZNF629, GLA, MEIG1, ADGRE5, LRRC66, CASKIN2, CEP85, GKAP1, WDR74, MPZ, TSNAXIP1, OR7E24, SCN3A, MIMS2, SYN1, KRR1, FUNDC1, CDK5RAP1, PFDN4, CCDC136, RGS14, TMA16, KRT17, ZBTB49, GMPR, SLC37A2, DYNLRB2, NSG1, ZFP2, NADSYN1, MYPOP, RINT1, MEIS3, L3MBTL2, LIPF, HDAC4, COCH, FGFR3, DLL4, ZDHHC18, GPR17, LRRC40, C7, ILDR2, TTC9, VAMP8
Column: 41598_2022_21162_MOESM1_ESM.docx-0-Symbol
Caption: differentially expressed genes (DEGs) from these contrasts are included as supplemental data (Supplemental table **S1**)  Supplementary Tables

Genes (103): PSMA1, USP19, HDAC10, CYP27A1, PSMC1, ZRANB1, PCDHA13, WDR74, DLL4, USP28, TRMT6, CES2, IFT74, POLR2D, COQ8B, SMIM19, CXCR4, NME5, EIF5B, LEKR1, MDH1B, PRIMPOL, KLHL25, RPL35, HAS2, ZNF354A, P2RX5, FAM78B, NAA60, ACAP1, MYPOP, CYB561D1, HIGD1C, RSPH1, STS, PRKN, SPTLC3, ZDHHC14, SH3BGRL2, RALGPS1, ATP6V1G2, CCDC136, ZBTB49, NGFR, PTGFR, TEX13A, SETD9, MASP1, SLC4A8, ABCB5, SLC39A14, HS3ST3A1, SLC26A1, IRF7, PDE5A, TTC9, OVGP1, MRPS18B, C4orf33, RFFL, ZNF304, NADSYN1, SPATA13, GPR88, NAIP, CSMD2, AK4, DMRT2, DAP, DNTTIP2, SPAG1, XPNPEP3, BET1, DYNLRB2, AAR2, GRM8, TRIM52, ANKRD35, BCL2, OARD1, SCLY, ACSM4, CDKL3, DISC1, DGCR2, SYP, SPATA18, SLC38A9, METTL1, GMPPA, PLK5, KRTCAP3, RSPO3, PNKD, ZBTB26, LNX2, DOC2A, LIPT1, BAG4, SLC35G6, ZNF354B, ELMOD3, MTM1
Column: 41598_2022_21162_MOESM1_ESM.docx-1-Symbol
Caption: differentially expressed genes (DEGs) from these contrasts are included as supplemental data (Supplemental table **S1**)  Supplementary Tables

Genes (113): DMC1, ITGAL, AQP1, LNX2, LMF1, TRMT44, ABCB5, OSBPL7, SNAPC3, MATN4, DZIP3, FBXO43, MYPOP, CDCA2, DNAJA3, ANKRD35, LENG8, CEP85, DNTTIP2, HOXA11, PCTP, DDB2, CPT1B, RBM6, DYNLRB2, CTDP1, KCNJ10, GMFG, SCAMP2, OMG, EEF2K, GNAT2, ZNF326, HNRNPH1, CMYA5, SPARC, RFK, CDC25B, CFAP69, RAPSN, TBX4, UBE2O, AP3B1, MDM4, PTPRO, CCDC3, GABARAPL1, DUSP12, AFP, NADSYN1, PABPC1L, TNRC6A, ZFC3H1, GEMIN6, VWA7, RPL17, TESC, CRYM, TBC1D22B, SERPINE1, GPAT3, CAPN3, ABCC9, FRMPD2, SLAMF6, SEMA4A, AKR1C3, IL6R, MAPK8IP3, MSH5, PNN, PDE5A, HTR4, DHH, RASD1, SH2D2A, SEC61A2, CCDC136, COA7, MMRN2, GGPS1, TFPI, IGHMBP2, SLC52A2, RDH11, ISL2, PCSK4, SPARCL1, POPDC2, SMC1B, CLIC2, AP1G2, GRM8, ZNF213, SEPTIN1, MTARC1, CROCC, EFEMP1, SCRN2, CAMK2A, SLC23A3, LLGL2, TTC23, KDSR, PRRG4, RECQL5, DMAC2L, ATG16L2, PTGFR, CHEK2, DLL4, EXTL2, SLC26A1
Column: 41598_2022_21162_MOESM1_ESM.docx-2-Symbol
Caption: differentially expressed genes (DEGs) from these contrasts are included as supplemental data (Supplemental table **S1**)  Supplementary Tables

Genes (162): NAA50, RMND5A, USP31, LYPD6, BRAT1, CPA3, GLRA2, TNRC6A, ITGB3, TRAPPC6A, FAM149B1, GSPT2, COL14A1, EPHX4, LPGAT1, WIPI2, ZFX, C11orf87, USP28, BMX, PALS2, ARPP19, SLC16A4, PTPN14, CBX5, SETBP1, NUBP2, ROCK2, CCDC136, KLHL42, XIAP, THAP8, ICA1L, H2AC6, YTHDC2, CHST9, DDX6, DSTYK, AQP1, C7, BNC2, MDH1B, POC5, P2RX1, OTUD3, SASH1, PEX11B, OPRL1, RPL14, PCGF1, SERINC5, GSTA1, XPNPEP3, SOX7, EPHA5, ZNF704, TMEM222, SMPD1, SFT2D2, HINFP, PTGFRN, ATL3, ZNF652, CFAP126, EGFLAM, SLC35D4, RGS14, AGO1, SLC6A6, CDK19, CFLAR, FAM20B, RPL17, AFP, CDKL1, TXNDC11, SCRN2, TGFBR1, HAS2, GTF2E1, CDKL4, NKAP, ERCC4, ING5, TERF1, RALGPS1, RPP14, PIK3R3, PPFIBP1, KRTCAP3, MINDY2, ZNF711, NPTXR, MCM9, FLAD1, CEP97, SKA2, BBLN, DYRK1B, GGPS1, GCHFR, H3C13, DNM1L, HOOK3, INO80D, NEGR1, ZBTB22, POLB, CUL4A, SNTB1, GPR63, FBXO15, DOK1, ETHE1, PWWP3A, COQ8B, EIF2D, CCDC146, NADSYN1, MAPT, AMOT, RBM23, CLASP2, ATF7IP, CLCF1, CBX2, CLOCK, SP7, POLR2D, CSNK2B, ZYG11A, TTC9, USP19, GUCY1A2, ISL2, RPS25, INHBA, GJC1, B3GAT3, PEX12, TKFC, PRRX2, DYNLRB2, RSBN1, SENP5, DEDD2, MEOX2, KCNT1, ZNF445, TMEM120B, RNF166, CBL, HECA, RTN4RL1, TANGO6, ZDHHC4, RO60, APAF1, CEP295, IER2, ZBTB34, MDM4
Column: 41598_2022_21162_MOESM1_ESM.docx-3-Symbol
Caption: differentially expressed genes (DEGs) from these contrasts are included as supplemental data (Supplemental table **S1**)  Supplementary Tables

Genes (537): AFAP1L2, PSMD6, ZMYND12, DHRS13, SMS, PSMA4, CCNB1, DLL4, FOXM1, CKS1B, PLEKHF1, TTC9, DENND2A, TK1, NGEF, HEATR5A, HDAC9, DDX52, FBN1, FAM149B1, TFAP2A, PDE12, JAKMIP2, NTNG2, SOX30, PKMYT1, NUF2, BCAS2, CCNB2, DGCR2, NUDC, IMPACT, GSPT2, CCDC150, TMX2, HIRIP3, P2RX1, ARRB1, CASD1, RNF44, PDE4B, NUCKS1, FARSA, PTK2B, PLA2R1, C1QTNF5, STK32B, HSPG2, FRK, HOXC10, GPR22, SLC37A3, DCLK2, SHC4, FGF1, SBSPON, SEL1L, HOXA3, TNFRSF1B, NR2F2, SUV39H1, HTR2A, NADSYN1, ENTPD2, MED30, OPRL1, KBTBD11, UBE2C, GALNT11, DHH, ARF6, MMP11, MSI1, IRF8, VPS36, KANK1, STON1, RBM48, GNG2, NOL12, FHIP2A, BORCS5, RPL17, CAMK1D, SFPQ, ZRANB1, PCDHA13, TOMM7, SKA3, KIFC1, SPECC1L, ZNF275, FAM133A, UHRF1, CDK5RAP1, CCNL2, HMMR, TUBB1, PIMREG, EFR3B, DYNLRB2, TRA2A, TIMM23, CENPF, H2AZ2, MCM2, H2AZ1, MBOAT1, B4GALT1, RGS7BP, NCAPG2, PLSCR4, GADD45A, NEO1, PSMA6, SFRP1, CLN6, DMRTA1, HNRNPM, EXO5, C6orf136, GPNMB, ZFYVE26, NEFM, FANCD2, REEP4, KNL1, CBX5, SUPT3H, SCLY, RNF157, AXL, CIT, KPNA2, DEPDC1B, AKR1C3, STAT3, CDCA8, TAX1BP1, CAMKK2, AGTPBP1, DNAH17, ERO1A, NXT2, ARHGEF19, ATP1B1, MKI67, ATAD5, SLIT3, EFEMP1, EFCC1, KLC3, MAGOH, KIAA0586, MARCHF2, CWF19L1, KIF20B, FGF18, PSMD2, EXO1, STK36, TMEM150A, LGR5, EIF4ENIF1, CARNS1, CALB2, AURKA, PRKN, VPS41, CCND3, ZDHHC14, ANLN, MTM1, GARNL3, CEP85, GMPS, RAB3IL1, LZTR1, TOB2, ATP13A2, FANCM, MSH6, SNRPA, ZNRF1, AK7, UMPS, SKA1, TNRC6A, RNF185, RNF114, SLITRK4, FOXF2, TSLIG3B, CNIH3, RETSAT, ANKIB1, POU4F3, LRRIQ3, MDH1B, TESC, LRRC24, CLDND1, PSMC1, TXNIP, RCOR3, KRTAP1-1, DIAPH3, DEPDC1, DDX39A, RAD54L, PCNA, TRIM13, MBTD1, ZNF423, AKAP6, RALGPS1, DLGAP5, CBX8, VAT1, TBC1D9, IDUA, COQ8B, PLK2, BAZ1A, NIPAL1, CPNE2, PNKD, ALPL, TPP1, MOCOS, ZSCAN26, TGS1, CBR4, ADM, TMEM129, STOX1, H2AJ, MYH15, BUB1, DISC1, SETBP1, ATRIP, ARHGAP11A, B3GNT8, CDIN1, TMEM132A, NCAPD2, JPT1, B2M, C5orf63, ARMCX4, NAMPT, SLC4A8, UPK3B, FANCB, LONRF1, SDK1, SMC4, ERG, HNRNPA2B1, SPOCD1, RCN3, ZBTB22, NAV2, SOSTDC1, GHR, CPQ, GADD45G, SLC52A2, BLM, PRC1, SPAG16, SH3D19, ECT2, RHBDD2, FAM110C, AATF, UBE2S, PDE1C, RAD51, PRR5L, MEGF6, MYO1D, MCL1, KCNA4, PITX1, TUBB4A, TMEM232, KIF26A, KIF20A, DAAM1, NLGN3, KRIT1, TFPI, ACOT7, NICN1, SHCBP1, NEIL3, HSPA12A, TMEM237, TENM4, PLPP4, COCH, LRRC75A, TNFRSF21, DOK4, KCNA2, RWDD2A, WIPF3, NR3C2, HARS1, HHIPL1, KIF11, SRSF4, CACYBP, ORC1, RGS14, PCLO, PLPPR4, INHBA, KIF18B, FTSJ1, KCTD8, ERBB4, PLCD3, SEMA3D, ADAMTS15, GMPPA, KLHDC8A, RNF26, AKT1, DLGAP1, SERINC2, ARRDC4, FILIP1L, GALNT17, RGS5, FBL, ALDH2, AAMDC, SLC7A7, PDE5A, KIF22, MYPOP, PRMT5, ESPL1, BBS9, TIMELESS, ZKSCAN1, ELAPOR2, ISM1, MAPT, PLK4, ESCO2, RNF216, SPAG5, UBE2E2, NCAPG, POLE3, POGLUT1, GNAI3, PCLAF, TMEM25, H1-4, FZD7, BCS1L, NUDCD1, WDR5, SAT1, PCSK5, NRBP2, ARL8B, CCNA2, DDAH1, MEDAG, HSPBAP1, SMIM1, SHMT1, PPARGC1A, PDCD4, GMFG, CHEK2, CHTF18, ST6GALNAC5, MMP24, MICAL3, GRK5, SERPINE1, CDC20, PLCL1, SPTB, APC2, H2AC12, JAZF1, KCNJ10, PWWP3A, CDCA7, UBR7, TMEM38A, EIF4A3, SRSF3, TGFBI, SPATA25, KRT16, NEK2, EPHA2, FSHR, RGMB, TPX2, ZNF629, KIF2C, ERCC6L, STX3, PHYH, NDC80, GPSM2, PIM1, DNAJC22, PPIL2, ACAD10, MOK, CEP55, WHRN, INCENP, FANCI, MANF, RUVBL2, ATAD1, PDZD4, SHROOM3, MELK, METAP2, ZNF706, PHF19, TMEM151A, SMU1, CELSR2, PPARA, PON2, SGIP1, C11orf87, DNMT1, RSPH1, RHBDL3, APLP2, EXOSC8, CACNA2D1, RAD51AP1, PNP, PTGER3, KCNB1, PAIP2B, CDK1, HARBI1, CYB561, UGDH, SACK1H, ANKRD6, WDR74, HMGB1, TMPO, MEIS2, MIMS2, RUMY1, ABCA3, GDF11, DAB2, SNRPF, CEP57L1, MRPS22, TRIM66, FKBP4, PPP1R3E, ZNF25, HSPB7, NASP, CENPI, PTPRN2, PROS1, EVC2, METTL1, DLAT, PGBD5, GBP2, POLD2, KIF4A, PSIP1, CENPK, VASP, PBK, TWIST2, PDCD7, LTBP2, RNASEH2A, NPY, CENPM, PRUNE2, GCC2, CDK5R1, ALYREF, EOGT, BMP6, FAXC, MGAT4A, GLRA2, GRAMD1B, TMC3, TOP2A, RNF128, ALDH3A2, HSPD1, TUBA1A, KIF23, ZNF516, SHROOM4, C3orf62, SLC2A8, PRAG1, FCHO1, LHX9, CKS2, KRR1, SACK1D, FOXL2, IFT80, POLQ, DNTTIP2, KRTCAP3, ACD, TMEM130, BCL2, GPRIN1, LYL1, CPM, DHFR, TEDC2, MTMR10
Column: 41598_2022_21162_MOESM1_ESM.docx-4-Symbol
Caption: differentially expressed genes (DEGs) from these contrasts are included as supplemental data (Supplemental table **S1**)  Supplementary Tables

Genes (113): RPS13, CBX1, ZNF583, NF2, HAP1, MDM4, MTDH, RXFP3, NAA50, KCNJ11, CAMK2A, MCF2, CEP104, PALS2, APC2, ISM1, TNFRSF8, ZNF629, DDX6, S100A5, FAM186B, TGS1, KRR1, UAP1L1, PSMC1, PPIG, CCDC136, MARVELD2, KDSR, ZNF319, SLC35D4, NFE2, FANCB, GMFG, DLL4, OPRL1, NUCKS1, CBX5, RGS14, SLC16A4, EXOSC2, GRPEL2, EIF5B, TMEM14A, TNRC6A, ZDHHC14, OTUD3, KCNT1, TTC9, GYG1, ESF1, RASSF3, NFIA, CMTM3, GLRA2, MYH15, MTM1, VPS36, MOB3A, OTOP1, RETSAT, CLEC2L, AARS1, CFAP77, PPFIBP1, CIMIP6, ATMIN, RPRD1A, TMEM41B, GUCA1A, MSRB2, GRM8, CASKIN2, PTGFR, BFSP1, INHBA, GJC1, HOXB13, NEXN, NUDT3, NEGR1, CWF19L1, HAS2, CEP85, TGFBR1, TFPI, TIGAR, NOL9, MED12L, MYPOP, EIF2D, SMS, KLHL11, DYNLRB2, CLDN5, RFFL, FBXL20, POFUT4, LPGAT1, RHPN2, COQ8B, DNAJB7, MAP3K13, AFG2A, UBQLN2, TRMT44, CFAP126, GPR88, ORAI1, ENPP3, GABARAPL1, KRTCAP3, C7
Column: 41598_2022_21162_MOESM1_ESM.docx-5-Symbol
Caption: differentially expressed genes (DEGs) from these contrasts are included as supplemental data (Supplemental table **S1**)  Supplementary Tables

Genes (57): USP8, PFDN2, CCHCR1, MSH3, HMG20B, SOX2, DLG1, SOX10, RAD51, KLF4, GUSB, CX3CR1, SOX7, OLIG2, GJB2, ROR2, ERBIN, VLDLR, NFYB, NKX3-2, INHA, PHGDH, DBF4B, DTNB, FOXN4, USP37, ITGB1BP1, SOX5, ATG12, VBP1, LAMB1, HDAC4, NPAS4, GZMB, ETV6, NTRK3, SOX18, HOXC4, EWSR1, KCND2, PFDN5, SEMA3E, UBA6, DDX19B, KRIT1, MED13, NUMBL, CLCN1, NEDD9, PFDN6, CYP46A1, SNF8, ZFP57, MED13L, LAMA4, AGA, PIK3C3
Column: 41598_2022_21162_MOESM1_ESM.docx-6-Melatonin_treatment_10-7_M
Caption: differentially expressed genes (DEGs) from these contrasts are included as supplemental data (Supplemental table **S1**)  Supplementary Tables

Paper: PMC9584952
